Gene lists read by software from the paper's tables and supplementary files (Rummagene). Names were converted to human gene symbols, whatever the organism studied; row order is not kept.

Genes (10): KDM1A, KDM5A, KDM5B, KDM5C, KMT2A, KMT2B, KMT2C, KMT2D, KMT2E, SETD1A
Column: 13072_2018_Article_251.nxml--Enzyme
Caption: associated with more complex diseases such as autism spectrum disorder (ASD) and schizophrenia (Table **1**)  H3K4 methylation machinery implicated in cognitive diseaseKMT2AKMT2BKMT2CKMT2DKMT2EKMT2FKDM1AKDM5AKDM5BKDM5C

Paper: PMC6322263
